Paper: PMC9724087
Source: Rummagene, which extracts columns of genes from supplementary tables. Genes are given as human symbols even where the study used another organism, and not in the table's order.

Column: jo2c01199_si_001.pdf-9-Atom_3
Caption: jo2c01199_si_001.pdf
Genes (5): C7, C12orf57, SUPT20H, PLAC8, C6

Column: jo2c01199_si_001.pdf-18-Atom_3
Caption: jo2c01199_si_001.pdf
Genes (5): C7, SUPT20H, POLR3H, PLAC8, C6

Column: jo2c01199_si_001.pdf-19-Atom_4
Caption: jo2c01199_si_001.pdf
Genes (7): C6, C5, C3, NUCLEOLIN, C12orf57, SUPT20H, C7
